Paper: PMC13586239
Source: Rummagene, which extracts columns of genes from supplementary tables. Genes are given as human symbols even where the study used another organism, and not in the table's order.

Column: v1.xml-Table_1-Target
Genes (12): AR, BCL6, BRD4, BRD9, BTK, EGFR, EZH2, GSPT1, IRAK4, LRRK2, SMARCA2, STAT6
